Paper: PMC9329474
Source: Rummagene, which extracts columns of genes from supplementary tables. Genes are given as human symbols even where the study used another organism, and not in the table's order.

Column: 41598_2022_16970_MOESM1_ESM.docx-0-Primary_Antibody
Caption: between RCP versus the control or RCP versus FGF8 groups (Fig. 2A,B; Supplementary Table **S1**)  Supplementary Information
Genes (7): FAT2, GABRA6, HOMER3, KCNIP4, KIRREL2, OLIG2, PTF1A

Column: 41598_2022_16970_MOESM1_ESM.docx-1-Name
Caption: between RCP versus the control or RCP versus FGF8 groups (Fig. 2A,B; Supplementary Table **S1**)  Supplementary Information
Genes (9): ACTB, G6PD, GAPDH, HK2, LDHA, PDK1, PKM, TALDO1, TKTL1
